Paper: PMC8044133 (part 6 of 9)
Gene lists read by software from the paper's tables and supplementary files (Rummagene). Names were converted to human gene symbols, whatever the organism studied; row order is not kept.

Column: 41467_2021_22368_MOESM5_ESM.xlsx-PT_VCAM1-Unnamed_6
Caption: We used the R package Signac**2**  Supplementary Data 2
Genes (1031): A4GALT, AADACL4, ABCB1, ABCC3, ABCC4, ABHD12, ABI3BP, ABLIM2, ABLIM3, ABR, ABTB2, ACADL, ACBD3, ACOT11, ACSBG1, ACSM2B, ACSM5, ACTL7B, ACTN1, ADAM12, ADAM7, ADAMTS3, ADAP2, ADCY2, ADCY9, ADD1, ADGRA3, ADGRB2, ADGRG6, AFDN, AGAP1, AGBL3, AGMO, AIF1L, AK8, AKAP5, AKNA, AKR1C3, AKR1E2, AKT3, ALDH1B1, ALDH3B1, ALDH7A1, ALG14, ALKAL2, ALMS1, ALOX12B, ALOX5, ALPK2, AMOTL2, ANK1, ANK2, ANK3, ANKRD2, ANKRD29, ANKRD33B, ANKRD46, ANKRD55, ANXA3, ANXA4, AOPEP, AP1M2, APBA1, APBB1IP, APOBEC3A, AQP1, ARHGAP10, ARHGAP26, ARHGAP40, ARHGAP42, ARHGEF10L, ARHGEF19, ARMC3, ARRDC2, ART5, ASB1, ASB13, ASCL4, ASPNAT, ATOH8, ATP11A, ATP13A3, ATP2B2, ATP8B1, ATXN1, AZIN1, B3GNT2, BACH2, BAG5, BAK1, BAMBI, BBOX1, BBS12, BCAS1, BCL2, BCO1, BEND7, BIK, BIN1, BIRC3, BMF, BMP1, BMP2, BMP4, BNC2, BNIP3L, BOD1, BPHL, BSND, BTBD16, BTBD19, BTBD9, C12orf75, C18orf63, C1D, C1GALT1, C1QTNF1, C1orf105, C1orf159, C6orf89, CA12, CACNA1C, CACNA1D, CACNA1G, CADM1, CALD1, CALM1, CAMK1D, CAMK2G, CAPN15, CAPN2, CAPN5, CARS1, CASKIN2, CBX7, CCDC33, CCHCR1, CCL15, CCL2, CCL20, CCN1, CCNL1, CCNQ, CCRL2, CD200, CD72, CD83, CD9, CDC20B, CDC42EP1, CDH2, CDH23, CDH6, CDK18, CDKAL1, CEACAM16, CEBPA, CEBPB, CELSR1, CELSR2, CENPA, CENPC, CEP170B, CERS4, CFAP251, CFAP90, CFB, CFDP1, CFLAR, CGNL1, CHLSN, CHRNA4, CHST11, CHST13, CHST15, CHST9, CIITA, CITED4, CLASP1, CLCF1, CLCN2, CLCNKA, CLDN16, CLDN2, CLDN4, CLIC4, CLMN, CLSTN2, CMIP, CMTM3, CMTM7, CNDP2, CNKSR3, COL18A1, COL21A1, COL22A1, COL23A1, COL27A1, COL4A2, COPB1, COPS8, CORO1C, COTL1, CPEB3, CPN2, CREB5, CRMP1, CROCC, CRTAC1, CRTC1, CRYAA, CSF1, CSNK1A1, CSNK1D, CSNK2A1, CTNND1, CTPS1, CTXND1, CUBN, CUX1, CXorf51A, CYP24A1, CYP3A4, CYP3A43, CYP3A5, DAAM2, DAB2, DAB2IP, DACT2, DAP, DAPK1, DDX1, DEFB1, DENND1C, DENND2A, DENND2D, DERL1, DGKH, DHCR24, DHX37, DIP2C, DIRAS2, DIXDC1, DKK3, DLG5, DLGAP1, DLK1, DNAH3, DNAH5, DNAJB9, DNAJC5B, DNM1, DOCK11, DOK1, DOK7, DPEP1, DPT, DPYS, DPYSL2, DRC11, DSCAML1, DSE, DST, DTNA, DTX4, DUSP8, DUSP9, DYM, DYNAP, DYNLRB1, DYRK3, EDAR, EDN1, EEFSEC, EFNA5, EFNB1, EFR3A, EGFR, EHMT2, EIF1, EIPR1, ELOVL5, EMILIN2, EML4, ENO1, ENPEP, ENPP3, ENTPD6, EPHA2, EPN3, ERBB4, ERCC1, ERCC4, ESRP1, ESRRB, ETS1, EVA1C, EXOC2, EXOC3L4, EXT1, FAAP20, FADS3, FAM110B, FAM111B, FAM135B, FAM151A, FAM167A, FAM171A1, FAM241B, FAM3D, FAM50B, FARP1, FAT1, FBP2, FBRSL1, FBXO16, FBXO34, FER1L6, FGD5, FGGY, FHIP2B, FHIT, FHL2, FHOD3, FIGN, FJX1, FLNB, FLNC, FMNL2, FMO1, FMO2, FNDC3B, FOXK1, FOXP2, FOXP4, FOXQ1, FRG2C, FRMD1, FRMD4A, FRMD4B, FTCD, FTH1, FYN, FZD1, GABRG3, GALM, GATA2, GATA3, GCGR, GCLC, GDA, GDF7, GFRA1, GLI2, GLI3, GLIS1, GLYATL1, GMDS, GNAL, GNG12, GNL1, GOLGA6L6, GPR137B, GPR157, GPR37L1, GPR88, GPRIN2, GRHL2, GRHL3, GRIA4, GRM5, GSDMC, GSDMD, GTF2I, GTF2IRD1, GUCY1A1, H2AC8, H6PD, HAAO, HAUS7, HAVCR1, HEG1, HELT, HEMK2, HES1, HHIP, HHLA2, HLA-A, HLA-B, HLA-DQA1, HLA-F, HM13, HNF4G, HOXA3, HOXB9, HOXD9, HRG, HS1BP3, HSPB8, HUNK, ICAM1, ID2, IDO2, IFFO2, IFNAR2, IGF2BP1, IL10RA, IL22RA1, IL23R, IL32, IL34, IL4I1, IL4R, ILRUN, INF2, INHBA, INHBE, INPP5A, INSR, INTS3, IQSEC3, IRAK2, IRF2BP2, IRF8, IRX3, ISG20, ITGA3, ITGB6, ITIH5, ITPK1, ITPR2, ITSN1, ITSN2, IWS1, JADE2, JAK1, JARID2, JAZF1, JHY, JPH2, KATNAL1, KAZN, KCNF1, KCNIP1, KCNIP3, KCNJ1, KCNJ10, KCNJ15, KCNJ4, KCNN3, KCNQ1, KCNQ3, KCP, KIAA1614, KIAA1671, KIAA1755, KIF26B, KIFC3, KIRREL1, KLF10, KLF11, KLF13, KLF4, KLF6, KLHDC7B, KLHL29, KLHL36, KLHL4, KRT37, KRT7, KRT8, KRT80, KRT86, L3MBTL4, LAMA1, LAMA5, LAPTM4A, LARGE1, LARP1, LBR, LBX2, LDLRAD3, LDLRAD4, LEMD1, LGALS2, LHFPL2, LHFPL6, LIF, LIMK2, LIPC, LITAF, LMTK2, LMX1A, LMX1B, LNX1, LOXL2, LOXL4, LPIN2, LPP, LRRC37A3, LRRC75B, LRRC8A, LRRN4, LSM12, LSM3, LY6E, MACC1, MACROD1, MAF, MAP3K9, MAPK12, MAPK8, MASP1, MAST3, MATN1, MB21D2, MBOAT2, MCAM, MCM5, MCTP2, MEAK7, MECOM, MED15, MESP2, METTL27, MFSD2A, MGAT3, MGRN1, MICAL3, MIOX, MLIP, MMP14, MRPS23, MSC, MSH3, MSI2, MSRB3, MTCL3, MTHFD1, MTHFD1L, MTMR14, MTURN, MYC, MYCN, MYEOV, MYLK4, MYO15B, MYO3A, MYO5B, MYO7B, MYOM3, MYRFL, NANOS3, NAV2, NBL1, NCKAP5, NCOR1, NCOR2, NDEL1, NDUFAF6, NDUFC2-KCTD14, NECAB1, NECAB2, NECTIN1, NEDD1, NEDD4, NEDD4L, NEDD9, NEFL, NEK2, NEK6, NFAM1, NFIB, NFKBIA, NFKBID, NFX1, NGFR, NHLRC4, NKAIN4, NLGN1, NLRP6, NPAS2, NR0B2, NR2F2, NRG3, NRM, NT5E, NUAK2, NUCB1, NVL, NXNL2, OCA2, OLA1, OR4N4, OR9Q1, OSBPL10, OSM, OSTM1, OTOS, OTUD7B, OXR1, P3H2, PACSIN2, PAG1, PAH, PAK6, PALLD, PALM, PAPPA, PARD3, PARM1, PARP11, PARP4, PCDH1, PDE4D, PDE9A, PDGFA, PDGFB, PDIA5, PDIA6, PDLIM1, PELI2, PEX26, PFKP, PGAP3, PGAP6, PGBD5, PHLDA1, PHYHIP, PIBF1, PIK3AP1, PIK3CB, PIM1, PITPNC1, PITRM1, PIWIL4, PKDCC, PLA2G4C, PLA2G4F, PLA2G6, PLAAT3, PLCG2, PLD1, PLEKHA2, PLEKHG3, PLEKHM3, PLLP, PLPP3, PLPP4, PLXNA4, PLXNC1, PMEPA1, POFUT2, POLN, POLR1H, POR, POU2AF1, PPARD, PPFIA1, PPFIBP1, PPFIBP2, PPM1L, PPP1R12B, PPP1R13B, PPP1R26, PPP1R37, PPP1R3C, PRAG1, PRDM16, PREX1, PRICKLE2, PRKAG2, PRKN, PROM2, PROSER2, PRPF18, PRSS12, PRUNE2, PSD3, PSEN1, PSORS1C1, PSPH, PTGER3, PTK2, PTK2B, PTK6, PTPRD, PTPRK, PTPRM, PTTG1, PUM3, PWWP2B, PXDC1, PXDN, QNG1, QRFPR, RAB11FIP4, RAB20, RAD51B, RAI1, RAP1GAP2, RAPGEF1, RAPSN, RASEF, RASGEF1A, RASGEF1B, RASL12, RBBP8, RBFOX3, RBM33, RBMS3, RCBTB2, REEP1, RERG, RETREG1, RFX2, RGS12, RHEX, RHOB, RHPN2, RIPK4, RND3, RNF144B, RNF182, RNF19A, RNF212, RNF32, ROBO1, ROPN1, ROPN1L, RORA, RPL3, RPS14, RPS6KA2, RPTOR, RRP1, RSPH1, RUNX3, SAMD4A, SARDH, SAXO6, SBSPON, SCHIP1, SCN8A, SDC3, SDK1, SEC16B, SEC61B, SEL1L3, SEMA3C, SEMA5B, SEMA6A, SEMA6D, SEPTIN9, SERPINA1, SERPINA3, SERTAD2, SERTAD4, SESN2, SF3A2, SFRP1, SFRP4, SFXN4, SH2B3, SH2D5, SH2D6, SH3BP4, SH3GL1, SH3PXD2B, SH3RF3, SH3TC2, SHB, SHH, SHISA6, SHISAL2A, SI, SIK2, SIL1, SIM2, SIPA1L3, SIRPA, SLC10A2, SLC12A3, SLC12A7, SLC13A1, SLC16A12, SLC1A4, SLC22A10, SLC22A11, SLC22A2, SLC22A4, SLC22A5, SLC22A8, SLC24A3, SLC25A37, SLC25A52, SLC28A1, SLC2A2, SLC2A9, SLC35D4, SLC35F5, SLC35F6, SLC39A11, SLC41A1, SLC43A2, SLC45A4, SLC47A2, SLC4A1AP, SLC5A1, SLC60A1, SLC6A19, SLC6A6, SLC7A5, SLC7A7, SLCO2B1, SLCO3A1, SLCO5A1, SLFNL1, SLITRK1, SLX9, SMARCE1, SMIM2, SMIM20, SMNDC1, SMUG1, SMYD4, SNAP25, SNTG2, SNX5, SOAT2, SOCS3, SOX9, SPARC, SPATA13, SPATA18, SPC24, SPHK1, SPIDR, SPMIP2, SPNS2, SPON2, SPRY4, SPSB1, SPTBN1, SRL, SRP9, SRPRB, SSPN, SSTR1, ST14, ST3GAL5, STK11, STK40, STOML1, STON2, STOX2, STX1B, STXBP6, SUFU, SULT1C4, SUN1, SUSD1, SYN3, SYNDIG1, SYNE1, SYNJ2, SYNPO, SYT7, SYT9, TAF10, TAF4, TANC1, TBC1D14, TBC1D16, TBC1D19, TBC1D22A, TBC1D24, TBC1D8, TCERG1L, TCF20, TCF7L2, TEAD2, TENM2, TENM3, TENM4, TENT4A, TFAP2A, TFAP2B, TFCP2L1, TFEC, TGFA, TGFB2, TGFBR3, THBS3, TICAM1, TJP2, TK2, TLE1, TLE3, TLL1, TLN2, TMC1, TMEM132E, TMEM161A, TMEM176B, TMEM177, TMEM178B, TMEM200A, TMEM213, TMEM219, TMEM252, TMEM38B, TMEM61, TMEM72, TMEM98, TMIGD1, TNFAIP2, TNFAIP8, TNFRSF10B, TNFRSF14, TNFSF15, TNIK, TNIP1, TNRC6A, TNS3, TOM1, TOMM7, TP63, TPCN1, TPM1, TPO, TRABD2B, TRAF2, TRAP1, TRAPPC11, TRAPPC12, TRAPPC9, TRIM10, TRIM15, TRIM23, TRIM69, TRIO, TRMT44, TRPM1, TSEN15, TSPAN15, TSPAN18, TSPAN2, TSPAN9, TTBK1, TTC3, TTC32, TTC7A, TTC7B, TTLL5, TTLL6, TUBA4B, TUBA8, TUFT1, TXN2, TYRO3, UBE2J2, UBR4, UGCG, UGT2A3, UGT2B7, UGT3A1, UMOD, UNC5D, UPF2, UPK1B, UQCRFS1, UQCRHL, USH1C, USH2A, USP25, USP40, UTP4, VAC14, VAMP5, VANGL1, VAPA, VARS2, VASH2, VAV3, VCAN, VCPKMT, VGLL4, VIM, VIPR2, VMP1, VSIR, VSTM5, VTCN1, VWCE, VXN, WDR13, WDR31, WDR81, WIPF1, WIPF3, WNK4, WNT10A, WNT5A, WNT5B, WNT7B, WWC2, XIRP2, XKR4, YIF1B, YJU2, YWHAH, ZBTB18, ZBTB20, ZC3H12D, ZCCHC14, ZDHHC14, ZDHHC18, ZEB2, ZFAT, ZMAT4, ZMIZ1, ZMYND15, ZNF250, ZNF267, ZNF366, ZNF462, ZNF486, ZNF689, ZNF771, ZNF862

Column: 41467_2021_22368_MOESM5_ESM.xlsx-PEC-Unnamed_6
Caption: We used the R package Signac**2**  Supplementary Data 2
Genes (989): AADACL4, ABCA4, ABCB1, ABCC3, ABHD17C, ABHD4, ABLIM2, ABR, ABTB3, ACBD4, ACE, ACLY, ACOX2, ACOXL, ACSF2, ACSS1, ACTN1, ADAMTS10, ADAMTS2, ADAMTS3, ADCY5, ADGB, ADGRG6, ADORA1, AEBP1, AFAP1, AFDN, AGAP3, AGBL4, AGFG2, AGXT, AHDC1, AHNAK, AK4, AKAP1, AKAP19, AKR1E2, AKR7A3, ALDH1A2, ALDH3B1, ALDH4A1, ALDH8A1, ALDOB, ALOX5, AMOTL2, ANKRD29, ANKRD33B, ANKRD53, ANPEP, ANXA2, AOC3, AOPEP, AP1S3, AQP3, ARHGAP10, ARHGAP23, ARHGAP31, ARHGEF10, ARHGEF10L, ARHGEF38, ARHGEF40, ARID5A, ARMC2, ARPC1B, ARRDC2, ASAP2, ASB7, ASPNAT, ATF3, ATL2, ATOH8, ATP11A, ATP2A3, ATP6V0A1, ATP6V0D1, ATP9A, AUTS2, AXL, AZIN1, B4GALNT4, B4GALT6, BACH2, BAG5, BAIAP3, BCAM, BCAR3, BCAS1, BCL2L1, BCL2L11, BCL3, BCL7A, BCR, BHLHE40, BHLHE41, BICD1, BIN1, BLNK, BLOC1S4, BMP1, BMP2, BNC1, BNC2, BOD1, BOK, BOP1, BRD4, BSND, BTBD19, C17orf107, C1QTNF1, C1RL, C1orf116, C1orf159, C1orf21, C2CD3, C9orf57, CA12, CACNA1H, CALD1, CAMTA1, CARS1, CASZ1, CATIP, CAV1, CAVIN1, CAVIN3, CBR3, CCAR2, CCDC40, CCDC71L, CCDC85A, CCDC85C, CCDC89, CCN2, CCND2, CCNQ, CD200, CD248, CD58, CD63, CD7, CD83, CD9, CDC42EP1, CDH11, CDH2, CDH20, CDK19, CDON, CEBPA, CEBPB, CELSR2, CELSR3, CERKL, CES3, CES4A, CFB, CGNL1, CHFR, CHRM3, CIMAP1B, CIMAP1C, CLCF1, CLCNKA, CLDN16, CLDN3, CLDN4, CLEC16A, CLINT1, CLMN, CLSTN1, CMBL, CNKSR3, CNTD1, COG7, COL1A1, COL4A2, COL6A1, COL8A1, CORIN, CPA5, CPAMD8, CPEB3, CPEB4, CPM, CPN2, CRB2, CREB5, CRIM1, CRIP2, CRIP3, CRISPLD2, CRYL1, CSNK1E, CSTA, CTAGE1, CTBP2, CTNND1, CTSD, CTSZ, CTTNBP2, CUBN, CUEDC1, CXCL14, CXXC5, CYB5A, CYFIP2, CYP1B1, CYP24A1, CYP3A5, CYP4A11, CYS1, D2HGDH, DAB2IP, DACH1, DAPK3, DAW1, DBH, DEFB1, DENND1A, DENND2A, DHCR24, DIP2C, DIPK1B, DIRAS2, DIXDC1, DKKL1, DLGAP1, DNAAF3, DNAH5, DNAH9, DNAJB2, DNM3, DOCK8, DOK7, DPEP1, DPT, DPYSL3, DRAM1, DSCAML1, DST, DUSP1, DUSP14, DUSP5, DUSP8, DUSP9, DYNLRB1, EBF1, ECE1, EDIL3, EEF1E1, EFEMP2, EFNA5, EFR3A, EGF, EGFLAM, EGR1, EGR3, EHD2, EIF1, EIF3I, EIPR1, ELAVL1, ELFN2, EML4, EMP1, ENO1, ENTPD5, ENTPD6, ENTPD8, ENTREP2, EPB41L2, EPB41L4B, EPHA2, EPN1, EPN2, EPS8L1, ERCC1, ERGIC1, ERMARD, ESRP1, ESRRB, ESYT2, ESYT3, ETS1, ETS2, EVA1C, EYA2, F3, FAAP20, FADS1, FAM107A, FAM110B, FAM114A1, FAM131C, FAM163A, FAM171A1, FAM20C, FAM43A, FAM50B, FAM53B, FAT1, FBXL7, FBXO16, FGD5, FGFR2, FHOD3, FLNA, FLNB, FMNL1, FOS, FOSB, FOSL2, FOXC1, FOXD1, FOXD2, FOXK1, FOXO6, FOXP4, FOXQ1, FRMD1, FRMD4A, FRRS1, FSCN1, FTH1, FYN, G0S2, GADD45A, GALM, GALNT10, GALNT15, GALNT2, GALNT9, GATA3, GCGR, GGACT, GGH, GGT6, GIT2, GLI2, GLI3, GLS, GLYATL1, GOLGA6L6, GPC6, GPR108, GPR176, GPR37L1, GPR88, GPRIN3, GPSM1, GPSM3, GRAMD1A, GRB10, GRHL2, GRHPR, GRM8, GSDME, GSE1, GTF2IRD1, GUCY1B1, HAAO, HAO2, HBEGF, HDAC7, HEG1, HELT, HES1, HHIP, HIVEP2, HLF, HMGA2, HNF1A, HNF4A, HOXA3, HPCAL1, HRG, HRH1, HS1BP3, HS6ST1, HSF4, HSPB8, HUNK, ID2, IDH2, IDO2, IER5, IFI16, IFI30, IFNAR2, IFT88, IGF2R, IGFBP2, IGFBP5, IGLL1, IGSF9B, IL1R1, IL36R, IL4R, IL6R, INHBA, INHBB, INSC, INTS3, IP6K2, IPCEF1, IRAK2, IRF1, ISG15, ISG20, ITGA10, ITGA3, ITIH5, ITPA, ITPR3, IVNS1ABP, IYD, JAK1, JARID2, JAZF1, JUND, KANK3, KAZN, KCNIP3, KCNJ1, KCNJ10, KCNJ3, KCNN2, KCNQ1, KCP, KDM4B, KHDRBS3, KIAA1614, KIF26B, KIRREL1, KLF15, KLF6, KLHL29, KLRG2, KRT18, KRT19, KRT20, KRT7, KRT80, KRT9, LAD1, LAMA3, LAMA5, LAPTM4A, LARP1, LAYN, LBH, LDLR, LEMD2, LETM2, LHFPL2, LHFPL3, LIF, LIMCH1, LIMK2, LINGO2, LLGL2, LMCD1, LMNA, LMTK3, LNX1, LOXL2, LOXL4, LPP, LRFN5, LRP1B, LRRC28, LRRFIP1, LRRN4, LSM4, LTBP4, LY6E, LYPD3, MAB21L3, MAB21L4, MACROD1, MAD1L1, MAEA, MAF, MAML2, MAMLD1, MAN1C1, MAP1LC3B2, MAP2, MARVELD3, MAST4, MBOAT2, MCFD2, MCTP2, MECOM, MED15, MEGF9, MEIS1, MEIS2, MELTF, METTL27, MEX3B, MFAP3L, MFSD2A, MGLL, MGRN1, MGST3, MICAL2, MICAL3, MIS18A, MKLN1, MLLT11, MME, MMP25, MOB3B, MOGAT1, MORN1, MRLN, MRPL33, MSC, MSI2, MT1H, MTARC1, MTHFD1L, MTHFR, MTM1, MTRR, MTURN, MTX1, MUC20, MVD, MVK, MXRA7, MYADM, MYC, MYCN, MYH9, MYL9, MYO1C, MYOF, MYOM3, MYRF, N4BP2L1, NADK, NANOS3, NAV2, NBPF14, NCOR2, NDFIP2, NDOR1, NDRG1, NEDD4L, NEDD9, NEFL, NEK6, NFASC, NFAT5, NFATC1, NFE2L3, NFIB, NFIC, NFKB2, NFKBIA, NFKBID, NFKBIE, NFX1, NHERF2, NIBAN2, NINL, NLK, NOC2L, NPR1, NPR3, NR0B2, NR1H2, NR4A1, NRG3, NRGN, NRM, NTMT1, NTNG2, NUB1, NUDT2, NXNL2, OCA2, OGDHL, OMA1, OPCML, OR9Q1, OSBPL10, OTOS, OVOL1, OVOL2, P3H2, PACSIN3, PAK6, PALLD, PALM, PANK1, PANK4, PARD6G, PARP10, PARP11, PBX4, PCDH1, PCDHGC3, PDE10A, PDE4D, PDGFB, PDGFRB, PDLIM3, PECR, PEDS1, PEMT, PEPD, PEX14, PFKFB3, PFKP, PGA3, PGRMC2, PHACTR1, PHF19, PHLDB1, PIBF1, PIK3AP1, PIK3CD, PIK3R1, PIM1, PITPNM2, PITRM1, PKDCC, PLA2G4C, PLA2G4F, PLAAT3, PLAAT4, PLAUR, PLB1, PLEKHG2, PLEKHG3, PLTP, PLXNA4, PMAIP1, PMP22, PNMT, POFUT2, POLN, POLR3H, POP5, POU3F3, PPARA, PPARGC1A, PPIL2, PPL, PPM1L, PPP1R13B, PPP1R16B, PPP1R36, PPTC7, PRDM16, PRDX2, PRELID2, PRICKLE2, PRKAG2, PRKAR1B, PRKCH, PRKX, PROC, PROM2, PRPS1, PRR15, PRR5, PRSS8, PSAT1, PSD2, PSD3, PSMD5, PSMG1, PSORS1C1, PTGER2, PTGER3, PTGER4, PTK2, PTMA, PTPRG, PTPRJ, PWWP2B, PXDC1, PXDN, RAB11B, RAB11FIP3, RAB11FIP4, RAB35, RAB40B, RAB5C, RAD51B, RAI1, RAI14, RAP1GAP, RASAL1, RASAL3, RASGRF2, RBBP8, RBKS, RBMS3, RELB, RERG, RETREG1, RFX2, RGL4, RGPD3, RGS10, RGS12, RGS3, RHEB, RHOB, RND3, RNF144A, RNF152, RNF157, RNF186, ROBO1, ROBO3, ROCK2, RPL3, RPL37A, RPLP1, RPS29, RPUSD4, RREB1, RRP1, RSPH9, RUNX1, RYBP, S100A10, S100A16, S100A2, SAP30BP, SARDH, SAXO4, SBNO2, SCAMP2, SCD5, SCTR, SDC1, SDC3, SEMA4A, SEMA4D, SEPTIN9, SERBP1, SERP2, SERPINA1, SERPINB1, SESN3, SETBP1, SETD3, SFRP1, SGPP2, SH2D5, SH3BP4, SH3BP5, SHB, SHISA3, SHROOM3, SIK1, SIM1, SIM2, SIPA1L2, SIPA1L3, SIRPA, SIX2, SKOR1, SLC12A3, SLC12A4, SLC13A2, SLC13A3, SLC16A2, SLC20A2, SLC22A13, SLC25A25, SLC25A33, SLC25A34, SLC27A3, SLC2A1, SLC34A1, SLC35B4, SLC39A14, SLC43A2, SLC45A1, SLC45A4, SLC47A1, SLC48A1, SLC4A1AP, SLC5A12, SLC60A1, SLC6A13, SLC7A1, SLC7A5, SLC7A7, SLC7A8, SLC7A9, SLC9A3, SLC9C2, SLCO3A1, SLIT3, SMAD3, SMAD6, SMARCE1, SMIM3, SMNDC1, SMTNL2, SMURF1, SNAP25, SNX19, SNX21, SNX27, SOCS3, SOD3, SPAAR, SPARC, SPATA13, SPC24, SPHK1, SPIDR, SPOCK2, SPRY4, SPSB1, SPTB, SPTBN1, SQLE, SQOR, SRCIN1, SRSF8, SSBP4, SSPN, SSR3, ST3GAL1, ST3GAL2, ST3GAL6, ST6GALNAC6, STARD8, STK11, STK24, STK33, STPG2, STX1B, SUCLG1, SUFU, SUN1, SURF4, SUSD1, SYBU, SYNE2, SYNJ2, SYNPO, SYT1, SYT7, TACC2, TAPBP, TASOR, TBC1D14, TBC1D30, TCL1B, TEAD3, TEAD4, TEDC1, TENM3, TEX2, TFAP2A, TFAP2B, TFCP2L1, TFF2, TGFB2, TGFBR2, TGFBR3, THNSL2, THOC6, TIMP3, TINAG, TK2, TLE1, TLE3, TLN2, TLR10, TM4SF1, TMC1, TMEM177, TMEM178B, TMEM184B, TMEM213, TMEM217, TMEM219, TMEM25, TMEM53, TMEM61, TMEM72, TMEM95, TMPRSS2, TNFAIP2, TNS3, TOMM20, TPM1, TPRG1, TRAF2, TRAF3, TRAP1, TRAPPC11, TRAPPC12, TRAPPC9, TRIB1, TRIM16, TRIM2, TRIM71, TRMT44, TRMT9B, TRPM1, TRPV4, TSC22D3, TSPAN2, TSPAN5, TSPAN9, TTC7B, TUBB4A, TUBB6, TXN2, TYK2, TYRO3, UBASH3B, UBE2H, UBL3, UGCG, UGT1A6, UGT8, UMOD, UNC5C, UPB1, UQCRHL, UTRN, VAC14, VAMP5, VAV3, VCAN, VDR, VGLL4, VIM, VIPR2, VMP1, VPS13D, VWA1, VXN, WBP1L, WNK4, WNT5A, WNT7B, WRN, WT1, WWC1, WWP2, XAB2, XIRP1, YPEL2, ZBTB17, ZBTB20, ZBTB38, ZBTB46, ZBTB7C, ZC3H3, ZDHHC14, ZEB1, ZEB2, ZFAND3, ZFAT, ZFP36L1, ZFPM2, ZMIZ1, ZMYND8, ZNF250, ZNF423, ZNF460, ZNF496, ZNF575, ZNF606, ZNF648, ZNF703, ZNF704, ZNF816-ZNF321P, ZNF846, ZPLD1, ZSWIM4, ZYX

Column: 41467_2021_22368_MOESM5_ESM.xlsx-TAL-Unnamed_6
Caption: We used the R package Signac**2**  Supplementary Data 2
Genes (1301): A4GALT, ABCA4, ABCC4, ABHD17C, ABI3, ABLIM1, ABLIM3, ABRACL, ABTB2, ACE, ACLY, ACO2, ACOT7, ACOX2, ACP3, ACP6, ACSF2, ACSS1, ACTR3B, ACVR2A, ACY1, ADA2, ADAM7, ADAMTS15, ADAMTS16, ADAMTS17, ADAMTS5, ADCY5, ADCY9, ADD1, ADGRV1, ADI1, ADORA2A, ADRB1, AFDN, AGAP1, AGBL4, AGMAT, AGTPBP1, AGXT, AHCY, AHDC1, AK4, AKAP13, AKR1C3, AKT2, ALDH1B1, ALDH3B1, ALDH8A1, ALDOB, ALG10B, ALKAL2, ALPL, AMN, AMPD3, ANAPC1, ANK3, ANKRD2, ANKRD28, ANKRD30A, ANKRD33, ANKRD40, ANKRD55, ANPEP, AOPEP, AP1S3, APBB1, APBB2, APCDD1L, APOE, AQP1, AQP3, AQP4, AREL1, ARF6, ARHGAP10, ARHGAP27, ARHGAP28, ARHGAP31, ARHGAP42, ARHGEF10, ARHGEF10L, ARHGEF38, ARID1B, ARK2C, ARL4C, ARNT2, ASB7, ASPNAT, ASS1, ATG2A, ATP11A, ATP1A1, ATP1B1, ATP2A3, ATP2C1, ATP8B1, ATP8B4, ATXN7L1, AZGP1, B3GAT1, B4GALNT3, B4GALT1, BACE2, BAK1, BBOX1, BCAR1, BCAS1, BCL11B, BCL2L11, BCR, BDKRB2, BHMT, BICC1, BIN1, BLNK, BLOC1S4, BLTP2, BMP2, BMP6, BNC2, BNIP3L, BOD1L1, BRINP3, BSND, BTBD16, BTBD19, BTG1, BUD13, C10orf67, C14orf132, C16orf96, C19orf12, C9orf72, CA10, CA12, CA5A, CACNA1C, CACNA1D, CACNA1H, CACNA2D3, CALCR, CALML3, CAMK1, CAMK2G, CAMK2N1, CAMTA1, CAPN2, CAPN3, CAPZB, CARM1, CARS1, CASR, CASZ1, CBARP, CBR3, CC2D2A, CCDC148, CCDC167, CCDC200, CCDC8, CCDC88C, CCDC97, CCNJL, CCNQ, CCR7, CD180, CD200, CD24, CD7, CD83, CD9, CD93, CDC50B, CDCA4, CDCA7L, CDH1, CDH11, CDH18, CDH2, CDH20, CDH23, CDH6, CDHR3, CDK19, CDR2, CELSR1, CEP170B, CERKL, CES3, CFAP221, CFLAR, CGNL1, CGREF1, CHAC1, CHD9, CHFR, CHL1, CHMP1A, CHRM3, CHRNA4, CHST13, CHST3, CITED2, CLCNKA, CLDN10, CLDN14, CLDN16, CLDN19, CLDN2, CLDN24, CLEC11A, CLEC16A, CLHC1, CLINT1, CLIP2, CLMN, CLPTM1L, CMIP, CMTM4, CMTM7, CNKSR3, CNOT12, CNTD1, COBL, COL16A1, COL18A1, COQ8A, CORO2A, COTL1, COX19, CPA5, CPEB3, CPM, CPN2, CRADD, CREB3L2, CRIP2, CRIP3, CROCC, CRTC1, CRYL1, CSNK1A1, CSNK1D, CSRNP1, CTDP1, CTDSPL, CTIF, CTSB, CTTNBP2, CTXND1, CUBN, CUEDC1, CUX1, CXCL12, CXCR4, CYFIP2, CYLD, CYP17A1, CYP1B1, CYP27A1, CYP4A11, CYP4F3, CYP8B1, CYREN, CYTH4, D2HGDH, DAB2, DAB2IP, DACT2, DAD1, DAP, DBH, DCD, DCN, DCPS, DDC, DDO, DDX56, DEFA6, DEFB1, DENND1C, DENND2A, DEPDC7, DET1, DGCR6L, DHRS12, DHRS4, DHX15, DIO1, DIP2C, DIRAS2, DLK1, DNMT3B, DOCK1, DOCK10, DOCK8, DOK4, DOK7, DPEP1, DPT, DPYS, DRC4, DSCAML1, DTNB, DTX1, DUS1L, DUSP6, DUSP9, DZIP1, EBLN1, ECHDC3, ECHS1, EDC3, EDN2, EEA1, EEIG1, EFHD1, EFNA5, EGF, EHF, EHHADH, EHMT2, EIF1, EIF3H, ELAPOR1, ELFN1, ELFN2, ELMO1, EMILIN3, EML1, EML2, EMP1, EMX1, ENOX1, ENPP2, ENTPD2, ENTPD5, ENTPD6, ENTREP2, EOMES, EPAS1, EPB41L3, EPB41L4B, EPCAM, EPHB2, EPHB3, EPN1, EPS15L1, ERBB4, ERGIC1, ERI3, ERICH1, ERRFI1, ESM1, ESPN, ESR1, ESR2, ESRP1, ESRRB, ESRRG, ETNK1, ETS1, FA2H, FADS3, FAM131C, FAM135B, FAM151A, FAM167A, FAM171A1, FAM184A, FAM20A, FAM20C, FAM234B, FAM241B, FAM53B, FANCC, FARP1, FBLN5, FBP1, FBP2, FBXL4, FBXO16, FCAMR, FCMR, FECH, FER1L6, FGD5, FGF13, FGF9, FGFR2, FIGN, FKBP5, FMN1, FMO2, FOXN2, FOXP1, FREM2, FRMD1, FRMD3, FRMD4A, FRMD4B, FTCD, FXR1, FXYD6, FYB2, FYN, FZD8, G6PC1, GABRB1, GABRP, GAD1, GADD45G, GALNT18, GATA2, GATA3, GATB, GCGR, GCLC, GCNT4, GGACT, GGTLC1, GHRHR, GIPC2, GIT1, GJB2, GLG1, GLI2, GLI3, GLIS1, GLRX, GLS, GLYAT, GMDS, GMNC, GNA13, GNG12, GOLGA6L6, GOLM1, GP2, GP5, GPAM, GPC3, GPER1, GPR132, GPR137B, GPR160, GRB10, GRHL2, GRHPR, GRID1, GRK6, GSDMD, GSE1, GSG1, GSTM5, GSTP1, GTF2IRD1, GUCY1A1, GYPC, H6PD, HAAO, HACE1, HCRTR1, HDAC7, HELT, HES1, HEY2, HHIP, HIF1AN, HIF3A, HIP1, HIVEP3, HK1, HLCS, HMCN2, HMOX1, HNF1B, HNF4A, HOXA3, HOXB1, HOXB9, HOXC4, HOXC5, HOXD9, HPCAL1, HPD, HPGD, HRC, HRG, HS1BP3, HS6ST2, HTRA3, ID2, IDO2, IFFO2, IFT43, IFT88, IGF1R, IGF2BP1, IGF2R, IGFBP4, IGLL1, IHH, IL15, IL17RB, IL17RE, IL1R2, IL22RA1, IL6R, IMPA2, INF2, INHA, INPP5A, INPP5J, IP6K2, IP6K3, IPO5, IQCE, IQGAP2, IQSEC3, IRF2, IRS1, IRS2, IRX1, IRX2, ITGA2, ITGA3, ITGB5, ITGB6, ITPK1, ITPKB, ITPR3, IVNS1ABP, JADE1, JADE2, JAG1, JCAD, JUN, KAZN, KCNAB2, KCNC4, KCNH6, KCNIP1, KCNIP3, KCNIP4, KCNJ1, KCNJ10, KCNJ12, KCNJ15, KCNK1, KCNK13, KCNK17, KCNK5, KCNMB4, KCNN3, KCNQ1, KCTD1, KCTD15, KDM4B, KIAA1217, KIAA1549, KIAA1614, KIF26A, KIRREL1, KLF13, KLF15, KLF5, KLF6, KLF7, KLHDC4, KLHL14, KLHL25, KNG1, KRT17, KRT7, KRT8, KRT80, KSR2, KTN1, L3MBTL4, LAMA1, LAPTM4A, LAPTM4B, LARGE1, LARP1, LASP1, LATS2, LBP, LCP1, LEP, LETM2, LHPP, LHX1, LIFR, LIPG, LITAF, LLGL2, LMNTD1, LMO7, LMTK3, LMX1B, LNX1, LONRF2, LPCAT1, LPIN1, LPL, LRIG2, LRMDA, LRP2, LRP5, LRRC52, LRRC7, LSM3, LTB4R2, LTBP2, LURAP1, LY6E, LYL1, LYPD6, MAB21L3, MACF1, MACROD1, MACROD2, MAD1L1, MADD, MAGEF1, MAL, MAL2, MAML2, MAML3, MAP3K1, MAP3K13, MAP3K14, MAPK4, MAPKBP1, MAPT, MARCHF10, MARVELD3, MAST3, MAT2A, MBL2, MBP, MCF2L, MCRIP1, MECOM, MED15, MEF2C, MEIOB, MERTK, MEST, MGAT1, MGAT3, MGAT5, MGLL, MGRN1, MICAL3, MIOX, MLLT3, MLN, MME, MMP2, MOB3B, MORN1, MORN4, MPDZ, MPST, MRAS, MRGPRF, MRLN, MRPL33, MRPL36, MRPS5, MSH3, MSI2, MT1H, MTCH1, MTCL1, MTFMT, MTHFD1L, MTURN, MUC20, MYBBP1A, MYCN, MYH9, MYLK, MYO10, MYO3B, MYO5C, MYO7A, MYOF, MYOM3, N4BP3, NAP1L1, NAT8, NAT9, NAV2, NBPF1, NCOR2, NDFIP2, NDST1, NECAB2, NECTIN1, NEDD4, NEDD4L, NEK6, NELL1, NEURL1B, NFATC4, NFE2L2, NFIB, NFKBIA, NHERF1, NHS, NID1, NIT2, NLK, NMUR2, NOAZFP, NOS1, NOS1AP, NOTCH3, NOVA1, NPHP4, NPSR1, NR1H2, NR2F2, NRXN2, NSUN7, NT5DC2, NT5E, NTMT1, NTRK2, NUAK1, NUDT2, NUP93, NWD1, NXNL2, OARD1, ODF1, OGDH, OLFM4, OLIG1, OPCML, OPLAH, OPTN, OR10V1, OR4N4, OSBPL3, OTUD7B, OXCT1, OXR1, PACC1, PADI2, PAH, PAK4, PAK6, PALM, PALM2AKAP2, PALM3, PANK4, PAPLN, PARD3, PARM1, PARP4, PBX4, PC, PCDHB1, PCSK5, PCTP, PDE10A, PDE11A, PDE1A, PDE4D, PDE8A, PDE8B, PDE9A, PDILT, PDLIM2, PDXK, PDZD2, PDZK1, PDZK1IP1, PELI2, PEMT, PEPD, PFKFB2, PFKP, PGAP3, PGAP4, PGAP6, PGM1, PHC2, PHF21B, PHOSPHO1, PIAS4, PIBF1, PIEZO1, PIGL, PIK3AP1, PIK3C2B, PIK3R1, PITPNC1, PITPNM2, PIWIL3, PKNOX2, PLA2G4F, PLA2G6, PLAAT3, PLB1, PLCB1, PLCL1, PLEKHA6, PLEKHG3, PLEKHG5, PLEKHH2, PLLP, PLPP3, PLSCR2, PLXNA1, PLXNA2, PNPLA1, PNPLA3, POFUT2, POFUT3, POLN, POLR1A, POR, POU3F3, PPARA, PPARG, PPARGC1A, PPARGC1B, PPFIBP2, PPM1B, PPM1H, PPM1L, PPP1R13B, PPP1R14C, PPP1R16B, PPP1R1A, PPP1R26, PRAP1, PRDM10, PRDM16, PREPL, PRKAG2, PRKCE, PRKCQ, PRKCZ, PRKN, PRKX, PRLR, PROB1, PROM2, PROX1, PRR35, PRR5, PRR5-ARHGAP8, PRR5L, PRSS58, PSD4, PSEN2, PSMA6, PTGER3, PTGFRN, PTK7, PTPRD, PWWP2B, PXYLP1, QPRT, QRSL1, RAB11FIP2, RAB11FIP3, RAB11FIP4, RAB15, RAB20, RAB39A, RAB3IL1, RAB5C, RABIF, RAD51B, RAI1, RALGPS1, RALYL, RANBP3L, RAP1GAP, RAP1GAP2, RAPGEF1, RAPGEF3, RASAL1, RASGRF1, RASSF10, RBBP8NL, RBKS, RBM20, RBM33, RBMS1, RER1, RETREG1, REXO1, RFC3, RGL1, RHBG, RHOBTB1, RHOBTB3, RHOF, RHOV, RHPN2, RIMBP2, RMI2, RNF144A, RNF150, RNF186, RNF216, RNF24, ROBO3, ROPN1L, RP1, RPEL1, RPN1, RPRM, RPS29, RPTOR, RPUSD4, RRAGC, RRAGD, RRP1, RUSF1, RXFP4, RYBP, RYK, S100A4, S100A5, SACK1B, SACK1D, SACK1G, SALL1, SAP30BP, SARDH, SCAMP2, SCD5, SCIN, SCN8A, SCPEP1, SCRN1, SCTR, SCUBE1, SDC1, SDK1, SEC14L1, SECTM1, SELENOO, SEMA3C, SEMA3D, SEMA4D, SEMA4G, SEMA5A, SEMA6D, SEPTIN9, SERP2, SERPINA1, SERPINA3, SERPINA5, SERPINF2, SERTAD4, SETD3, SETD4, SETD7, SEZ6, SFRP1, SFXN5, SGIP1, SGO1, SGPP2, SH3BGR, SH3BGRL2, SH3BP2, SH3BP4, SH3BP5, SH3RF1, SH3RF3, SHANK3, SHB, SHISA3, SHROOM3, SIAH3, SIGIRR, SIL1, SIM1, SIM2, SIMC1, SIPA1L3, SIX4, SLC12A1, SLC12A3, SLC12A6, SLC12A7, SLC13A1, SLC13A2, SLC13A3, SLC16A1, SLC16A11, SLC16A12, SLC16A7, SLC16A9, SLC17A3, SLC22A11, SLC22A12, SLC22A23, SLC22A6, SLC22A8, SLC23A1, SLC24A3, SLC24A5, SLC25A17, SLC25A33, SLC25A4, SLC25A42, SLC25A48, SLC27A2, SLC28A1, SLC29A2, SLC2A1, SLC2A2, SLC2A9, SLC30A2, SLC30A5, SLC34A1, SLC34A2, SLC35D4, SLC36A2, SLC37A1, SLC39A14, SLC39A4, SLC41A1, SLC43A1, SLC44A2, SLC44A3, SLC45A4, SLC47A2, SLC4A4, SLC4A7, SLC5A1, SLC5A12, SLC60A1, SLC66A2, SLC6A12, SLC6A13, SLC6A18, SLC6A19, SLC6A6, SLC7A5, SLC7A7, SLC7A9, SLC9A3, SLCO3A1, SLCO4A1, SMAD3, SMCO4, SMIM2, SMUG1, SNAP29, SNX18, SNX29, SNX30, SORCS2, SORD, SORL1, SOWAHC, SOX9, SP1, SP3, SP5, SPATA13, SPIDR, SPMIP3, SPRY1, SPSB1, SQOR, SSC5D, SSPN, SSX2IP, ST14, ST3GAL1, ST3GAL4, ST3GAL6, ST6GALNAC1, ST8SIA5, STAT5B, STBD1, STC2, STEAP1, STK32B, STK39, STUM, STX8, STXBP6, SUB1, SUDS3, SULT1C3, SUN2, SUSD2, SUSD3, SUSD4, SVIL, SYN3, SYNE3, SYNPO, SYT13, SYT7, SYT8, SYTL3, TACC1, TACSTD2, TAF4, TAF4B, TBC1D1, TBC1D14, TBC1D16, TBC1D22A, TBC1D24, TBC1D4, TBX2, TCF12, TCF7L1, TCIM, TCL1B, TEAD2, TEAD3, TENM4, TENT5B, TENT5C, TESC, TFAP2B, TFCP2L1, TFEB, TG, TGFBI, TGFBR2, TGFBR3, THBS3, THNSL2, THSD4, THSD7A, TICAM2, TIGD2, TIMM29, TINCR, TJP2, TK2, TLE1, TLE3, TLE4, TLE5, TLN2, TLR5, TMCC2, TMEM101, TMEM117, TMEM161A, TMEM17, TMEM171, TMEM174, TMEM177, TMEM184B, TMEM200A, TMEM200B, TMEM213, TMEM232, TMEM25, TMEM252, TMEM52B, TMEM53, TMEM61, TMEM63A, TMEM63C, TMEM72, TNFRSF14, TNIP1, TNIP2, TNS3, TNS4, TOM1L2, TOX, TPCN1, TPCN2, TPD52, TPPP2, TPRKB, TPST2, TRABD2B, TRAP1, TRAPPC12, TRAPPC9, TRIM15, TRIM2, TRIM43, TRIM6-TRIM34, TRIM71, TRMT61A, TRNP1, TRPA1, TRPC7, TRPM3, TRPV4, TSC22D2, TSC22D4, TSKU, TSN, TSNARE1, TSPAN10, TSPAN14, TSPAN15, TSPAN18, TSPAN9, TTBK1, TTC32, TTC7A, TTC7B, TTLL11, TTYH3, TUB, TUBA4B, TUBB2B, TUBGCP3, TXNDC8, UBE2I, UBL3, UBTD1, UCHL1, UCK2, UCN3, UGT1A6, UGT3A1, UGT8, UMOD, UNCX, UPB1, UPP2, UQCRHL, USH1C, USP25, UST, UXS1, VAC14, VEGFA, VGF, VGLL4, VIPR2, VIT, VLDLR, VPS13D, VSIR, WAPL, WARS1, WDFY2, WDFY3, WDR1, WDR81, WFDC2, WNK4, WSCD1, WWOX, WWP2, XCL1, XKR3, ZBTB7C, ZC3H12D, ZC3H3, ZC3H7B, ZDHHC19, ZDHHC7, ZEB2, ZFAND3, ZFAT, ZFP36L1, ZFP36L2, ZFPM1, ZHX2, ZMIZ1, ZNF236, ZNF318, ZNF366, ZNF383, ZNF423, ZNF438, ZNF486, ZNF521, ZNF606, ZNF618, ZNF621, ZNF648, ZNF689, ZNF726, ZNF778, ZNF816-ZNF321P, ZNF98, ZNRF3, ZPBP, ZYG11A
